Source: Rummagene, which extracts columns of genes from supplementary tables. Genes are given as human symbols even where the study used another organism, and not in the table's order.

Genes (7): ATP5PF, F2, F3, F5, F7, F8, F9
Column: Table_1.xlsx-LEVs_peptides-Unnamed_29

Paper: PMC11039866
